Paper: PMC4169824
Source: Rummagene, which extracts columns of genes from supplementary tables. Genes are given as human symbols even where the study used another organism, and not in the table's order.

Column: 12864_2013_Article_6460.pdf-3-Gene_name
Genes (6): ARHGAP12, CACNB2, ZEB1, NSUN6, EPC1, KIF5B
